Source: Rummagene, which extracts columns of genes from supplementary tables. Genes are given as human symbols even where the study used another organism, and not in the table's order.

Genes (1805): TP53BP2, XRCC6, PC, IFT80, SGSM3, TBCA, IPO11, RUSC2, EEF1A1, MYO6, ERICH1, STXBP1, GMDS, RAB3GAP2, ARHGEF6, SNAP25, PLEKHO1, CA1, MBD1, PDCD6IP, PACSIN2, NR1H2, A1CF, SNX6, MAEA, CCDC6, RFFL, RPL36AL, VPS39, DCTN2, PRDX6, ALPL, GOLGA3, HDAC5, EIF5, GSTM3, ELP1, RANBP1, DOCK2, CDCA5, PSMB6, DHX58, DTX4, UBQLN4, HSD17B14, GSTO2, AR, WRAP73, HMBS, MXD1, TOMM34, GSR, ITSN2, ARF6, PANK3, APBB3, KPNA6, CDC42BPB, ACLY, RPSA, OAT, AGAP3, NFKBIB, ZFHX4, HNRNPH2, TPP2, BCLAF1, EIF3G, CFLAR, EYA4, RPL18, FBXO38, TUBG1, ACO1, YY1, KATNB1, CDKN1C, SERPINB6, TANK, HLCS, FH, CDC5L, PABPC1, PARS2, BNIP2, ISYNA1, CDKN2C, FDPS, SAFB2, PAIP1, HDGF, MDGA2, MAGI1, KIF1B, EPB41, OGT, DDX20, PML, PEX6, LIG4, HSPA4L, KRT17, NUDT3, CCDC88A, PGM2, PFKM, TPM2, PSMB10, TIAM2, PPP1R8, PCBP2, ICA1, RBM8A, PPP6C, GAD1, SPTBN1, PSMA2, PRICKLE2, SH3GL1, PIK3C2A, PIM1, PRDX5, CCT6A, PCBD1, RTL6, LLGL1, RIOK3, RFK, PRMT7, MIB2, EPRS1, STARD13, TOB1, RMDN2, MAP4K2, APPL2, NLRP2, ARIH1, TMSB4X, AIP, SP100, COPB1, ZNF174, MICALL1, PDE11A, DICER1, SYNPO2, GRHL1, AP1G2, KPNB1, FGD6, FERMT2, SETX, SNAPIN, NAP1L4, TELO2, DHX30, KPNA2, WDR44, BLZF1, GLIS2, DVL3, MNAT1, SIAH2, MEN1, PTP4A2, CDK2AP1, UNC45A, STAM, HRAS, MED15, IREB2, UTRN, CDKN2A, KIAA0513, NSMAF, YWHAQ, RDX, RACK1, ASMTL, PRKCI, RGS6, CDC42BPA, STK3, JAK1, LARS2, RPAIN, HIPK1, ARHGEF2, EIF2S1, HECW1, CAPN3, BAIAP2, STAM2, PCTP, WDR20, HDAC10, NGDN, TBC1D10A, SNAP29, MED22, VIM, XPO1, DAAM1, HARS2, RMDN1, COPB2, CTBP1, CREBBP, SPTA1, CAVIN1, GRSF1, GNAS, PRDX2, MEIS2, RPS6KA3, CTNNA1, PTPN12, UBE4B, ZMYM3, MAD1L1, TRIOBP, SNCAIP, RGPD5, BUB1B, CCNT2, NLN, RCBTB1, TRIP4, NHERF2, PPP2R5A, WIPI1, WIPF1, COX17, KLF6, TNPO1, PRMT5, PPFIA1, ACTR1A, PAK2, RAB5C, ECSIT, PPM1G, GPD1, PRKCB, AKAP13, INF2, KCNIP3, ARID3A, ABI2, GRK2, NDN, RFXANK, PDLIM7, LIMS3, ANO1, DLD, SMC3, CEP170, NT5C2, DEDD, RAP1GAP, APOBEC3G, IPPK, ARHGEF3, TUBGCP3, PSMA7, EIF2B2, FANCA, LGALS8, RO60, KPNA1, NXF1, PRKAB1, PNPLA8, FOXO3, PXK, STOX1, ATXN10, RIPK1, POLR3K, FRMD8, SNX20, RNF4, SETD3, PSMD10, PSMB2, UBR1, KCTD5, APEH, UBE2T, MRFAP1, ANKS1A, SRXN1, NIFK, DPH1, TULP4, GPX2, CDCA8, ZNF385A, PLCL1, UBASH3B, STRN3, SRPK1, STRBP, ARPC2, AACS, CLINT1, BNC1, KLHL3, AKT1S1, EIF2AK1, TRAPPC2, CAMKK2, ASL, MPI, CAMKV, ROCK1, CAPN2, GSPT2, TIPIN, NECAB1, SHMT1, CRLF3, DHRSX, USP15, TYK2, OXSR1, SOD1, CTSO, RPS9, GPX4, EIF3M, NET1, RGS5, BBS7, NBPF15, MDH1, CLASP2, BIN3, XRRA1, MCM3AP, LDHB, TTC5, DHX36, RCOR3, CDK6, PAFAH1B1, SH3GLB1, LAP3, SUMO2, UFM1, SGIP1, MED28, SMNDC1, CDC25C, MCRS1, SNTA1, S100A1, PPP1CB, SUMO3, STX16, PEBP1, ARHGAP17, ACIN1, ATXN7, EAPP, TBC1D4, MYPN, RPL30, CHKA, HSPB1, PPP2CA, RAB3IP, SESN2, CNBP, IARS1, MTMR2, DERA, DRG2, BIVM, LMNA, TNFAIP3, RAVER1, GPRASP1, VPS36, BRCA1, RNH1, EPB41L5, DLG5, PSMC4, ATG4A, SNRPD1, DIDO1, ABHD5, ALOX5, SHARPIN, ALOX12, FLNB, CCDC50, PDE8A, SMURF2, ARHGDIB, NDRG1, CRABP2, MT1B, LTA4H, NQO2, IPO8, ENO2, FABP5, SHB, DUS2, DLX5, MVB12A, MAPRE2, ATF7, TBC1D22A, GATM, TXNRD1, HIF1A, EARS2, TCF3, GLI2, BCAT2, CBS, CARS1, DPP9, ACSS2, SORBS3, DNMT3A, CCNA2, SP1, RAB11FIP5, MTA1, TMOD3, DPH3, ANK2, RANBP6, NOSIP, NT5C, DMTN, STXBP3, HCFC1R1, FBXO8, CDC42EP2, UVRAG, MYCBP, KIF5A, CDC42EP1, UBL5, SMG6, CAMTA1, PTPN13, ALDH9A1, TACC1, FARS2, GMPS, MAPKAPK3, MAP7, EPS8L1, CDC42, NEB, PREX1, AARS2, NFATC3, BAG4, DDX24, USP14, SET, DOCK3, ALDH1L2, IGBP1, TRAF6, CRTC1, TRADD, AZI2, SRFBP1, ACOT7, SRP54, HERC6, SYMPK, AGO2, ZFYVE16, CACYBP, NRBF2, PANK2, KYAT1, ATG5, NME1, IPO9, UPF2, MACF1, SPRY4, FAM110A, PURA, CAPN1, TOR1A, STRN4, RHPN2, AKAP11, UBXN11, EIF5AL1, EPHX2, STMN1, SNX2, ROCK2, GDI2, SUMO1, MYH10, HERC3, NMT1, MICAL1, SRP19, USP31, TRIM54, TUBD1, ESS2, COPS7A, PRC1, CTNND2, LMO7, E2F1, CYFIP1, WHRN, ITPRID2, TDRD3, CUL5, DDX3Y, PITPNA, ASB1, KLHL27, AFAP1L2, GCHFR, ANP32E, OFD1, GALE, DBNDD2, TRIP10, CHD9, AAMP, TEC, STAT1, GLRX, MRPL2, USP16, DLGAP5, PBXIP1, TOB2, RRM2, PXN, LZTS2, LLGL2, BTG3, SMC2, SART1, GNA11, EIF3K, ARHGAP4, SLK, IDE, GRHPR, KRT7, GNPDA1, QDPR, PAFAH1B2, ZFR, PI4KB, TIMCC, GOLPH3, UFD1, KIF13B, CCNDBP1, CARHSP1, NFS1, COMMD1, BARD1, SOCS7, CEBPB, GRK5, ZNF133, RPGRIP1L, ELMO1, AGTPBP1, ZRANB1, AMT, CNTF, MTHFD1, MADD, PSMA3, SCLY, RABEP1, SMC4, DCP1A, FNIP2, FBXO11, FLNA, SULT1E1, ETV6, NNMT, DCTN5, PPA1, ANK1, MOB1B, RAB7A, PLAAT1, STRADB, PLEKHA8, KHK, CDKN3, RSAD1, TACC3, HDAC3, KANSL1, PKNOX1, MAPK1, DST, PJA2, XIAP, ENSA, ELF2, GCN1, SMAD3, TSN, GABARAP, NAT1, CIB1, RAB3A, ARHGAP15, FKBP5, UPF1, PPP1R14A, NEK9, CRYZ, ZNF184, HGS, NMI, STAT6, ADI1, IFIT1, RPS3A, DOCK8, MAST1, EMC8, NDEL1, CYTH1, EP300, ASS1, ZKSCAN1, PPA2, AHR, ABLIM1, ARL8A, DAPK1, SORBS1, MGRN1, GPT, ARAP3, APEX1, IER2, TNS3, TTLL5, CLIP2, RAC2, ANKRD17, FBXO10, CDKL5, DUSP7, WIPF2, GTF2I, CASP7, CHMP4C, SSBP2, TPMT, CITED4, CORO1A, PCYT1A, DPF2, RAN, EML4, SPG21, FMR1, RARS2, STK39, YWHAG, RCC1, STUB1, CA8, PYGL, STAT3, ZC3HAV1, SOCS1, CPEB2, CRIP1, MAP1S, ODF2, ARHGAP6, PPP4R3A, PTPN7, RAB3C, ANKS6, NACA, SSH1, SNAP23, CEP57, RAD17, XPO7, CDKN2D, PABPN1, PSMD14, ADD2, ETF1, SMAD6, AP1G1, NUSAP1, NDRG3, PCM1, GSTM2, RNF32, PIK3R1, FNTA, GSTZ1, API5, KPNA3, RNF14, DDX6, LST1, UCHL3, DYRK2, NQO1, SRP72, TCHP, SMOX, MVK, MAP3K2, HEBP1, STRADA, EXOSC10, WDR13, USP4, LONP1, IQGAP1, RPS15A, STK35, TFCP2L1, EXOC5, LPP, SPAG16, DBNDD1, DLC1, IVNS1ABP, DAB2IP, DYNC1H1, CDH1, G3BP1, ZFP36L2, MID1, UBQLN1, PGPEP1, PARP4, MYO1C, FNIP1, PMM2, RWDD3, SMAD4, NKRF, DHRS1, BAD, TSC1, TRIM22, FCRLB, SPIRE1, RPL5, UBE2L3, LCP1, HDAC2, YWHAH, HPS4, HOOK3, EZR, PSMC2, GOLGA4, HDAC6, DYNLL1, NUFIP2, RUSC1, CLIC1, CBL, STAT4, HMMR, TRMT2A, HIPK2, SMN2, SNX27, ANXA11, ARHGAP1, PSMA4, PEF1, ARHGEF11, SIRT3, PLEKHM1, TRAIP, PSMB5, HINT3, PFDN5, PTEN, CASP3, TK1, CAD, RBM38, FAM114A1, WDR6, LRPPRC, MDFI, FHIT, TROAP, CDC16, GON4L, PATL1, GAK, NASP, ELP2, CDR2, CLNS1A, PNPLA4, TNFAIP8, HTT, ADSL, TSC22D2, EIF3J, PSMB9, PRKCZ, HIP1, HCFC1, MAPK14, TGFBRAP1, KLC1, PEG10, MRTFB, MVP, ATG9B, HADH, RPS20, REST, UBA52, VBP1, GLCCI1, STAT5B, SH3BGRL3, MAPRE3, SLC46A1, CDK5, NR3C1, NISCH, CCT8, MYH1, CUTC, ACTR3B, RPS6KA5, FMNL2, SPRR2G, SNCG, CC2D2A, UBE2Z, SPAG17, ANGEL1, NUP85, ILK, FBXW11, SNCA, AMDHD1, MCL1, HNRNPA1, CSE1L, RPS3, ZNFX1, ARHGEF17, ANKRD27, CDC37L1, PRDX3, ACACA, CCDC22, UBL4A, BID, DARS1, PIM2, HNMT, PDPK1, SPATA17, COX19, EIF5B, OLA1, TOM1, RPL35, COMMD4, GPD1L, ARCN1, CA2, NCOA3, MICAL3, PPHLN1, INPPL1, RYBP, CNP, PPP1R12A, VRK1, ZW10, CORO7, CALB1, PAFAH1B3, PDCD4, CASKIN2, DYNC1I2, ELF3, UXT, NFE2L2, PMM1, ITGB1BP1, RELA, RILPL2, DZIP3, TSNAX, RHOA, EIF2AK4, LEF1, TAF7, MPHOSPH8, LIPE, NAPRT, AKT3, PGK1, DNM1, YBX3, PIK3AP1, WDR26, TXNIP, COPS8, PALM, PCMT1, RCHY1, PAN2, UPP2, OGA, S100B, PUM2, MAP3K8, GNE, YES1, KIF14, EPS8L2, UPRT, NEDD4L, GRB10, FYB1, LONP2, G3BP2, MIER1, ALDOA, CAVIN2, MFN1, TCP11L1, ARPC4, PEX1, PTPN18, DPYSL4, VPS25, CTNND1, UAP1, PLEKHH2, NEDD4, HSD11B2, CAPN8, MCTS1, IRF7, PPFIA2, POLB, APPBP2, PMVK, BRD7, CTNNBIP1, CDKN1A, GGN, ID2, RRAGB, CLOCK, CRIP3, EIF2B4, THTPA, NUDC, RPS27A, SEC31A, KARS1, RAB4A, SEC24D, AARS1, GSTP1, ISCU, PSMA1, TRIB2, ADH5, GTPBP4, ALDH1A1, ZNF146, CLK3, CPAP, PPM1E, MEF2D, RAB38, TAF10, ABL1, SELENBP1, BLMH, LZTS1, PTOV1, TENT2, CDC42SE2, AGO1, MAP2K7, DUSP22, RRM1, PARP14, TRIM13, TOLLIP, RANBP10, H6PD, TMED7, GPSM2, KIF2C, SIRT1, XPNPEP1, PTTG1, ZNF608, RBMS3, DNAJB1, UBE3D, DCTN1, EML5, CDC6, SEC24A, ALG2, BRAF, GFAP, ARF4, PDE4DIP, XPO5, FARSA, EIF2A, HINT1, CBR1, GCC1, GYG2, PPP1R7, GPX1, HNRNPA2B1, TRIT1, SCLT1, PSMA5, RIOX2, AGL, RABEPK, RAD23B, MTMR4, SNX1, HNRNPAB, WAS, RAE1, BEX3, LSM1, TRAF3, CLIC3, UNC13B, ESPL1, TERF2IP, LARP6, SMAD5, MAPK6, ADAP2, COASY, CCNG2, SIN3B, FABP4, ARRB1, GALT, ARHGDIA, DNAJA1, ELP3, MB, SBF2, UBA1, CEP250, DYNLL2, NEK6, PARD6A, STK24, FARP1, RAB3GAP1, MAPRE1, UGP2, WT1, CENPM, RPS6KA1, ATG16L2, EIF1, CDC37, MIB1, ASCC2, YWHAZ, CHAF1B, MTM1, ALS2CL, PDCD2, LIMK2, ARPC1B, TMOD1, SNX4, ALDH1A2, MPG, MAP3K13, PIK3C2B, TICAM2, TNKS2, SERBP1, TRNAU1AP, EIF3I, APLP1, PKIA, RAB1B, PSMC6, URM1, TRAF4, E2F5, UBXN2B, ADSS2, CCT4, MYH9, ITPKC, MRTFA, DGUOK, CKAP2, APRT, GPSM1, MTPN, PSMA6, VARS1, NT5C3B, CRYAB, AKR1C1, CAPG, PPID, RNF216, THOC5, OGFOD1, GAS2, TMED8, DYRK4, RTF1, FAM120A, EEFSEC, NPEPPS, HDAC7, EPS8L3, BAIAP2L2, QKI, NF2, PPP2R5E, HIPK3, APC, CSNK1G2, PSMB3, HEBP2, SERPINB9, RPL14, ARID4B, KRT28, JUP, PPP1R18, CCT5, CUEDC2, LYN, RAB24, RNF10, ACOX1, FOXO4, DGKD, PTP4A1, AIFM2, MTMR12, CASP6, DRG1, SYNCRIP, DAXX, MBIP, TNRC6B, TRIM25, RANGAP1, RASGRP4, DNAAF1, AKR1C3, RECQL4, AARSD1, ODC1, DUSP10, BLOC1S3, MDM2, CDC123, CDC42EP4, PTK2, PLAGL2, TAGLN, TAF6, CAPNS1, LDHA, SACK1D, TAF12, CAB39, RBM22, PRDX4, ARFIP2, EPAS1, FEM1A, MAPKAPK2, USP9Y, CSDE1, YWHAE, EPB41L2, SOX30, FANCG, IRF9, SPIRE2, XRN1, ANK3, CYB5A, HUWE1, GPS1, CNKSR1, FLII, XPO4, FOXN2, SMC1A, MT1F, CFL2, PSMB1, HSPH1, CDC7, TRDN, USO1, NFKB1, COP1, NUTF2, ARF5, SERTAD2, USP9X, GPSM3, PSMD5, RAP1B, KIF21B, UMPS, SULT1A4, LANCL1, CDC27, NRBP1, NIBAN1, VPS35, VASP, FADD, MYC, BLOC1S6, OSGEP, DRC3, WARS1, RBX1, HNRNPK, NFAT5, HERC4, IRS1, MYO19, SYNC, UCHL1, PPFIA3, FEZ1, LASP1, KIF11, ARHGAP5, SCP2, ARR3, YARS2, ACTR6, SLBP, CYLD, HDLBP, TUT4, NCDN, ITPA, MAP1LC3A, UBE2N, INPP5J, RBM4, CIDEC, MLXIPL, RAB27A, SH3GL3, WNK1, CHEK1, PTS, CKB, ACTR8, RPA3, MCM3, CHMP1A, MCF2, GFUS, PREPL, PRKAR2B, BTG1, FGFR1OP2, RARS1, ADRM1, GLIS1, CDKN1B, PLS1, OSBPL10, BMI1, AIFM1, GSTM4, VAV1, IRF3, RREB1, MOB4, MICAL2, SMURF1, SOX2, IMPA1, IKBKE, CDV3, SEC24C, TSC22D1, LCK, CUBN, PLEKHG5, SYK, KEAP1, MYO7A, PARD3, CENPU, KATNA1, DDIT3, TSG101, ST13, MLX, UROD, PRMT1, KAT5, DLG4, OSTF1, CCT7, TWF2, PTPN9, HYCC1, HCFC2, ABCE1, PPP1R12B, PPIH, ATF4, DGKZ, FOXO1, CAMK2D, DTX1, ANXA4, DAZL, EXOSC3, ACTA2, NBPF8, UBE2E3, PRKCQ, ARPC1A, EDC3, CTNNAL1, PCBP1, ABI1, BYSL, BEX1, HSD17B10, ASAP1, CAPRIN1, COPS2, XPOT, ANKRA2, TPR, PSME1, MTMR9, HSPA2, ENTR1, KIF20B, BPTF, ANKFY1, CHMP2B, RIDA, MSN, SMAD7, VTA1, LRRFIP1, PGM1, PRKCD, PPP5C, HCLS1, THAP11, PLEKHF1, SPIB, KRT14, PHLDA2, SND1, BIRC2, CTNNB1, CYGB, NKIRAS2, ZNF397, TNPO2, MDFIC, TGFB1I1, PFKL, GLO1, CREB3, POLR2C, LPXN, NCAPH, SMAD2, HAAO, DUSP16, CPA3, PLEKHA2, FERMT1, NFATC1, CD2AP, S100P, DDT, PYGB, NLRP1, NEK2, DNM1L, KRT18, FAM110B, PSMG1, SENP2, CLIC2, TRIM27, LIMA1, MAPK8IP1, EPS15, CSTB, EYA3, MBNL2, ITPR2, ZNF350, SMG7, BEX5, EML3, PPP4C, PRICKLE1, PSMD8, SRPK2, FGD5, GABARAPL1, RNF39, PLCD1, PLCG1, IGF2BP1, TFG, MBNL1, BANF1, PTPN11, NPL, TPM4, VPS26B, DDB1, NIT2, FLCN, THG1L, UBXN1, CDC42SE1, RNASEH1, NCK1, STK40, MYO9B, ZHX3, NLK, ADSS1, STAMBP, SART3, TRAK2, HEXIM1, VPS4A, USP42, ARRDC3, ACAT2, ACTN4, TMOD2, EIF4A3, RPL23, EXOC7, PPP1CC, IPO7, MFGE8, ZSCAN31, PARG, ABL2, GTSE1, HMGN2, SARS2, RAC1, MT1E, RPL9, SCEL, GULP1, TARBP2, BTBD1, FAU, EIF2B1, PELO, SMTN, RC3H2, RGN, AHCY, METAP2, DEF6, ANXA6, MICALL2, CNOT3, FXR1, ERRFI1, PRUNE1, PA2G4, TXNL1, GSTT1, ACTG2, GIPC1, MYLIP, PRKCA, BLVRA, SCRN1, CIAPIN1, RPS6KB1, ADAR, CSNK1E, SRP68, PFN1, SAT1, UBAP1, COPS7B, BSPRY, COPS3, PAPOLA, ACTC1, FBXL12, CSDC2, SNUPN, ARL2BP, ADH1B, ARHGEF18, HNRNPDL, TPM1, APPL1, DCP1B, FXR2, FZR1, EDC4, YY1AP1, DCTN4, RHOH, CNOT4, EIF3E, HOOK2, ATG7, GSTO1, DNAJB6, PTGES3, MAD2L1BP, GNAI3, BIN1, HACE1, STON1, HTATIP2, ARHGEF12, EEF1E1, ACY1, TXNRD2, PREP, SPTBN2, PIK3CA, WWTR1, SCFD1, NPM1, UNC13D, DHX9, AKAP12, PITPNM1, GART, PAIP2, PDXP, TSC2, N4BP2, EEF2, PPP2CB, ZC3H15, CUL7, CIT, CRBN, TPRKB, METAP1, UBXN6, GOT1, KHSRP, CERT1, GLE1, PPP1R12C, PTGES2, MYD88, AMPH, GAN, RIN1, TBPL1, TRIM35, PITPNC1, SIVA1, GLRX3, SHC1, GEMIN4, POMP, JADE1, RBM27, EIF4E2, HAT1, ULK1, NAV1, MYOT, NFKBIA, BBS4, CEP290, TERF2, TFIP11, COTL1, BDH2, ARHGAP21, TPD52L2, NUDT14, USP5, PPP4R3B, PALMD, PPP2R5B, ATG3, XPO6, FBXW2, TRIM23, PPFIBP2, KIF5B, COMMD6, PNN, FNBP1, IRX3, UBE2V2, MSTO1, SMAD1, PANK1, CRIPT, TAX1BP3, ELMO3, GNPDA2, PSMB7, FKBP1A, GDI1, MOV10, MTR, GPBP1, PSPC1, RAI14, SYNPO, SSRP1, ATN1, CAPZB, EIF4E, ERGIC2, HPS1, TSC22D4, EYA2, COPS5, STIP1, CYFIP2, STK4, UBE2K, RCAN1, PALS1, PDPR, SRI, UTP15, MLLT10, VCL, FERMT3, S100A11, PRDX1, MACC1, PEA15, GSTM5, KRT8, PLPBP, CILK1, UBA6, CBR4, CNOT2, YKT6, SPTAN1, DCP2, AKTIP, YARS1, SERPINB1, MPRIP, ABHD2, RIGI, CAMK1, CSNK1A1, EIF1AY, HSF2, RNF111, CCDC117, MCF2L, NAE1, ADD3, PDXK, FPGT, TGS1, KLHL24, TRAF1, PLEKHA3, NAAA, GET3, ATF5, CHMP4B, BRD2, ITGB3BP, FAM110C, BBS2, SCYL1, MKNK1, VHL, FPGS, CSNK1G3, GAS7, XPNPEP3, DVL2, CLIP1, DTNB, HPRT1, METTL8, TRIM11, ARHGAP24, FHOD1, MAST4, ITGB2, LGMN, HSPA4, MED4, NEK1, ARHGEF1, CPSF2, UBE2L6, PPP1CA, TMSB4Y, SULT4A1, EWSR1, ATXN2, TAF4, TBCB, GGPS1, OSBP, SNTB2, ANXA1, ADNP2, BABAM2, LCA5, MAP1LC3B, DTL, PIK3R3, SELENOW, HDAC1, PPP1R14C, MPHOSPH6, HSPA8, COPZ1, CTH, RBM25, SOCS6, VPS26A, BIRC3, ARPC5, SPRY2, PRKCG, RNPS1, BLVRB, NSF, ANKHD1, MLF1, ARL8B, NSD2, PSKH1, EXOSC8, BRWD1, CNOT12
Column: E11-03-0239_mc-E11-03-0239-s04.xls-Cytosol-Gene
Caption: [Supplemental Materials]

Genes (245): UGCG, CERS5, ALG10, PIGC, LPL, IRAG2, NAAA, GGH, CTSA, CHPT1, P4HB, BSCL2, CTSD, LPGAT1, EXT2, GOLIM4, CTSS, YIF1A, CTSH, ACSL1, SERP1, KDELR2, MAN1A2, RPN1, SCAMP3, HS3ST3B1, POMT1, SACM1L, ITPR3, XYLT1, GUSB, HEXA, ELOVL7, SGPP1, FADS1, CTSL, SEC61A2, EBP, SLC37A4, PTGFRN, SQLE, RDH10, NAGLU, ABCA5, PIGF, ITPR1, TMED5, ALG3, B3GAT3, DPM2, HEXB, PIGX, STIM1, HYAL1, TMEM106C, GALNT2, CTBS, TSPAN8, GLG1, ENTPD6, CYP2R1, TAP1, PIGM, RNF139, PPT1, PSEN1, GALC, SCAMP2, GLB1, CYP26A1, MGAT2, SRPRB, SLC9A6, LPCAT2, AGA, UXS1, PIGA, BCAP31, YIPF5, CLGN, SRGN, CSPG5, SRD5A1, RRBP1, CANX, SCAMP1, ASAH1, CDS1, BET1, KDELR3, CLCN3, ST3GAL5, IFI30, GLA, CERS6, EBPL, DHCR24, SLC27A5, GAA, DOLPP1, RTN3, NSDHL, PSENEN, INSIG1, POR, GOLT1B, ST6GAL1, RTN2, SEC63, SLC33A1, STS, ALG6, PIEZO1, PIGV, PSEN2, ELOVL5, TAP2, SEC61B, MPDU1, IDS, TMED2, PIGN, FURIN, CLSTN1, DERL1, PIGT, SLC35B1, SPTLC1, PSAP, GALNT12, LGMN, TMED10, CNIH1, RETSAT, CANT1, ATP7A, QSOX1, KDELR1, PCYOX1, CLN3, MAN1A1, APH1A, DEGS1, CLCN5, PIGK, ERGIC3, JPH1, RTN1, TRAM1, GGCX, CEPT1, GALNT5, CTSZ, FUCA1, LPCAT1, ACSL3, MPO, TXNDC5, SLC35A3, GM2A, GPAA1, CLN8, CHID1, SOAT1, SLC35D1, SEC61G, TGOLN2, PLD3, ABCA7, ICMT, LMAN1, PTGIS, ALG5, MBTPS1, AGTRAP, CYP3A5, SSR1, HSD11B1, PEMT, SEC22C, CYP51A1, GALNT10, PGRMC1, HLA-A, NAGA, HSP90B1, HYAL3, DGAT2, SERINC1, SLC35B2, ENTPD4, SEZ6L2, FADS2, B3GNT2, SMPD1, RER1, NDST2, SGMS1, SLC35A1, INSIG2, IGF2R, TMED9, GNS, ITM2B, CALR, GALNT1, UGT2B7, SAR1B, MSMO1, ZMPSTE24, LMAN2L, DPP7, UNC50, ABCG1, POGLUT2, NPC2, PIGO, B4GALT3, CTSC, SCD, CLSTN3, FKRP, CDIPT, DNAJC1, MGST2, ARSA, ALG8, ACP5, SCAP, EXT1, KTN1, DPAGT1, TPP1, SLC35A2, TMCO1, ERGIC1, NUP210, CTSB, SSR3, IL15RA, CHST10, EDEM1, FUT4, SGPL1, TMED4
Column: E11-03-0239_mc-E11-03-0239-s04.xls-Endomembrane-Gene
Caption: [Supplemental Materials]

Genes (662): MMP2, CSPG5, TSKU, LGALS7, SERPINA1, DNASE1, SDC2, FLT1, TGFB3, SLC19A1, NKG7, PLGLB2, ITGBL1, CALU, DDR1, MMD, ATP2B4, TNC, LAMB2, CHI3L1, CD3G, ICAM5, SLC43A1, BMPR2, ISG15, COL4A1, ADORA2A, PDZD11, PRSS23, FCRLA, ADAM9, TAC3, MGAT4A, HYAL1, AXL, ADA2, SLC29A1, ADAMTSL5, SLC30A3, MICA, NTRK2, EPHB4, PGF, ACVR2B, CREG1, SPINT2, PTPRU, IL17RA, EBI3, CD300C, MET, CTF1, CXCL2, CCL25, VEGFC, CD1D, APOLD1, AHSG, GPNMB, SFTPC, BTN2A1, FBN1, VCAN, FCGBP, SLC33A1, LEFTY2, MST1R, PRSS8, HS3ST3B1, CLCNKA, CACNG4, CD59, COL9A3, FOLR2, RAMP1, RNASE1, BMP5, CORT, CLPTM1, FADS2, PCOLCE, CPE, FGB, AEBP1, ST3GAL4, SLC7A1, ANTXR2, GRM5, APOE, STX1A, P2RX5, FMOD, CD46, XPR1, FXYD1, CFD, PLTP, INHBA, LPL, PCDH8, PLA2R1, CD200, CFHR1, GPR176, GPR137B, FAM3B, LAMA3, SOD3, IGF1R, CHID1, PMEL, BMP2, APP, SLCO2A1, P4HB, BMP4, PILRB, AGER, IL6R, PSEN2, KEL, PTHLH, CD302, VAMP2, OPN3, MMP17, COPA, SCG2, NBL1, FAM3C, C1QC, CRTAP, SLC26A2, TGFBI, CSF1R, PRSS1, BTD, IL24, PLAUR, DCBLD2, MMP15, GDF15, ISLR, LIPC, ADAM12, ACVRL1, CA11, TSPAN4, ABCG1, GATD1, ICAM3, SLC28A1, CCN1, IGFBP5, PON2, GP2, TF, SLC25A17, TNFSF13, ABCC2, CD81, COL9A2, SPINK4, PLA2G12A, SLC5A6, IL1R1, HAMP, CLU, VWA3A, SCARB2, PTPRS, C2, CD99, TACSTD2, NLGN4X, CSPG4, SLC8A1, SLC1A5, APOD, IL11RA, SEMA3F, CD14, PTPRF, CCL19, GYPC, IGLL1, FGF1, IGFBP2, ULBP2, PRR4, ST14, GALNT2, APOC4, CNTNAP1, NEO1, NRG2, ADAMTS2, MXRA5, GRIK3, TRPC1, SLC7A2, KLK3, P2RY1, F8, EPHB3, ADM, SPARC, TNFSF13B, SLPI, WFDC2, CPZ, WNT5B, SELENON, TGFB1, AMACR, CD9, RHCE, TRPV6, UMOD, CXCL1, RYK, STEAP1, SERPINC1, SPINK5, PTPRN, ATRN, FZD6, NRCAM, FLT3LG, UTS2, FOLR1, XYLT1, PGRMC1, VEGFA, MCFD2, QSOX1, ANKH, IGF2R, COL1A2, ROM1, GLA, KLKB1, ACP6, MERTK, CSNK2B, SFRP2, COL15A1, ARSI, PVR, CD44, ANGPT2, EREG, CLDN1, HS6ST1, TEX264, ENPP3, CD47, VEGFB, SLC31A2, MLANA, FN1, ABHD17B, NAXE, HLA-A, CLEC2B, CR1L, GRM3, PCDH1, DAG1, SERPINI1, IL1RN, COL8A1, EGFLAM, F2R, TBXA2R, LAMP1, AQP1, LAMA5, TIMP3, CCL16, VTN, COL18A1, EPOR, GPR19, FNDC1, SLC6A8, FGA, KNG1, IL1RAP, FCGR3A, THBS3, SLC30A5, GABRB3, MUC5B, CLEC3B, SAMD1, IL23A, ENTPD6, CD48, APOA1, HTR6, PROS1, ADAMTS17, ADAMTS3, IGSF1, C4BPA, ABCA4, PTPRD, ADAMTS6, SYNGR3, APH1A, TNFRSF1B, LILRB3, CMKLR2, MME, RETNLB, WNT11, ERBB3, SLC16A3, MAN2B2, PLAU, ACHE, FXYD3, AGTR1, AFP, DEAF1, NRG1, IL6, QSOX2, NOTUM, BMP8A, MMP11, LGALS3BP, TNFRSF25, MUC12, COL4A5, RNASET2, ST3GAL3, GABBR1, P2RX7, FOLR3, COL6A3, CHADL, LNPEP, ACVR2A, F13A1, KLK13, MMP19, GPRC5A, HYAL3, SERPING1, NXPH3, TIMP1, ST3GAL5, MR1, EFNB2, PSEN1, BST2, SLIT2, IL2RG, PTGER3, TM4SF1, CXCL16, NDP, KLRK1, IL4R, C1RL, COL14A1, LGR5, BGN, CFHR3, SLC31A1, CTSD, CBLN3, ANGPT1, CNR1, GABRD, MATN2, CSF3R, ANGPTL4, SLC4A3, NID1, HSPG2, CCDC80, AGRN, GP9, CXCR4, EVI2B, AGR2, EFEMP1, CD22, SLC16A5, SGCE, CHL1, CRISP2, LIFR, IFNGR2, ITIH4, ADAM8, TNFSF10, EXTL2, HTR3A, DRD2, ATP2B1, SLC40A1, TFF3, CPXM2, CTSB, CEACAM1, SGCB, ADRA2B, STIM1, C4A, RELN, CTSL, SLC11A2, CD8B, SLC1A4, PRL, B2M, BCAP31, ANGPTL1, FCER1G, TIMP2, AQP4, ENOX2, INHBB, KTN1, IL33R, CPN2, TRPM1, TYROBP, PAPPA, PROCR, MUC15, HBEGF, BFAR, PRRG1, PROM1, P2RX4, CLCN5, NPC1, PTK7, IL15RA, HCRTR1, SMPDL3A, ANXA2, SLC6A15, NENF, SLC35A1, PXDN, TFF1, CPA4, BMP6, SLC7A7, GPLD1, NCSTN, TNXB, VWA8, ST3GAL2, NHLRC3, SERPINF2, FAM3A, SERPINE2, DSCAM, TSPAN15, GRIN2C, ST6GAL1, IGF2, SRGN, TRPV2, TPBG, CFI, ICAM4, ERFE, COCH, GABRE, TGFBR3, DEFB1, SYPL1, LAMB1, GJA1, SLC23A2, TGFB2, GABRB1, ABCC3, MUC13, MAP2K2, CD36, ROR2, LTBP3, IGF1, COL4A2, RBP3, SLC25A5, LTBP4, LOX, ICAM2, HGF, GPR17, NUCB2, SLC7A8, PTPRC, SLC24A1, CD163, SLC12A2, RHD, ECEL1, GALNT1, GKN2, REN, CST6, APCS, SLC22A3, SDF2, MFAP1, POMC, RHBG, PLAT, CNGA1, GRN, CNPY4, REG4, GDF11, COL6A2, RHAG, FBLN2, PSENEN, ENTPD1, SEMA3A, MFAP5, FAM3D, CALR, CAV2, HTR2A, LCN2, LIPH, SYNGR1, TIE1, IFI30, DNAJC10, RNASE6, SEMA3D, KCNK3, CPA1, VASH1, BCHE, GRIN2A, SDC1, LTBP1, RNPEP, IL32, BLTP2, SLMAP, CKLF, GPA33, FAM20B, EFNB1, PPT1, CYB561, RXYLT1, HAPLN1, TM2D1, SDC4, CRISP3, LGALS9, PRG2, LAD1, PAPPA2, C7, SLC20A1, ADAMTSL4, SLC12A4, CNPY3, SLC2A8, AQP5, GDF10, EMILIN1, PODN, APOM, ACVR1B, ADCY7, C1QTNF6, PRRG2, TM9SF2, CCL15, ECM2, B4GALT1, ADORA2B, LAPTM5, EDNRB, HAPLN4, TCN2, PRLR, SLC6A1, ABCC5, GAS6, SPOCK2, COL11A2, SLC12A7, NPC2, STC2, COL3A1, ASGR1, SVEP1, COL17A1, DEGS1, KDR, FGFR1, FGFR2, IFNAR1, ATP7B, STOM, IRAG2, CXCL12, ERAP1, IGFL3, LIPG, CD58, CD40, GGH, FGFBP1, NPFF, ECM1, ITIH1, PLXNB1, TFR2, PLA2G2A, SEMG2, CD37, TRH, IL6ST, APOC1, CTSS, ACP3, TCN1, SLC25A4, LDLR, SORL1, CRH, ALB, SELENOP, TFRC, IL7R, PLAC1, DLL1, GLIPR1, LRP8, GPC1, FSTL5, FGF2, HFE, COL7A1, STRC, PTN, CLEC1B, GSN, TWSG1, SFTPD, EBP, SPARCL1, RSPRY1
Column: E11-03-0239_mc-E11-03-0239-s04.xls-ER_cargo-Gene
Caption: [Supplemental Materials]

Paper: PMC3135488
